Paper: PMC10030784 (part 6 of 8)
Gene lists read by software from the paper's tables and supplementary files (Rummagene). Names were converted to human gene symbols, whatever the organism studied; row order is not kept.

Column: 41598_2023_31797_MOESM13_ESM.xls-Table_S12-Unnamed_22
Caption: from SLC8A2, which were targeted to 3710 miR targets (Supplementary Fig. S4, Supplementary Table **S12**)  Supplementary Table S12
Genes (693): AMER3, PPP3CA, ESPL1, GOLGA4, ARK2C, BMP5, ETNK2, ARHGEF7, GK5, ZNF697, TGDS, CASP5, ELF4, CTDSPL2, USP38, DUSP22, ERCC4, RNF44, DPP3, TMPPE, WNT9B, S100A8, TNFSF9, ERGIC1, STAB2, CLASP2, CTPS1, VSNL1, SURF4, CLP1, CCDC144A, SCN4B, KCNJ3, DPYSL3, PCTP, ZC3H3, NSMCE2, IGF2BP1, ARL5A, AGO4, PPP1R16B, ACSL6, GREB1L, NEFM, GABRA6, PBX2, SLC60A1, STRBP, KLHL23, ACAP3, MAP3K13, ZNF879, WNT9A, KIF2A, ONECUT3, PRDM1, TARBP2, MAPK6, EGLN2, AP1S1, COL27A1, CNTRL, PRDM5, SPRYD4, IGDCC3, CDH22, SKIDA1, EEF2K, ZNF641, E2F6, BTF3L4, NOVA1, DDI2, ABCC10, TIMM17B, GPR157, LBR, TNIK, TMEM26, SLC30A1, IDH2, AHCTF1, HECTD2, ARHGAP28, PLD3, SYT2, KCNC1, LIPT2, TGFBR3, RPUSD2, SLC16A14, NXT2, COL14A1, DUSP1, GALNT15, FNIP1, GNG5, DIPK2B, MIEF1, HOXB1, GNAL, HTR1E, DLGAP4, LRIG2, ZNF583, EFHD2, COL4A6, SLC6A5, TXLNA, PKN2, ARL4D, C19orf47, RGS16, CALM1, RUFY3, CTNS, SEC31B, HAND1, BIN3, PLPP6, ARL6IP6, VGLL3, SOX13, TRIB1, TMC7, IGF1R, KDM3A, ADRB2, GTF2I, ZNF10, TLNRD1, ABCB9, NEK9, KCNC2, TMEM41A, COL1A1, BRWD3, NR6A1, GLRX, PRKAR2A, FKRP, GPR137, KCTD16, CALN1, PPARGC1B, RCN1, PTPRD, ZNF774, RAB40C, ARHGAP20, MYCBP, SMUG1, CEP135, RICTOR, RTL9, SENP5, EOGT, RASGRP1, CPEB2, SWT1, MARCHF9, TET3, DAPK1, GRPEL2, PRSS22, PRKAB2, SLC6A1, TSC22D2, E2F5, SPRED3, SLC2A12, YOD1, ABCC5, TP53, ZCCHC3, PXMP4, ZBTB8B, CACNB4, CCNJ, ATXN7L3B, TAB2, CDC34, COL1A2, SMIM3, PIGA, GNPTAB, BTG2, ARHGEF38, SALL3, GOLGA7, TEAD3, PDHB, PTAFR, LBH, SEC14L1, IGF2BP3, THAP9, BTBD9, PBX3, HMGA1, PEG10, TMEM234, ZNF341, STK40, MAP4K3, IGDCC4, TMEM255A, CHUK, APBA1, EPHA4, MLLT10, VPS26B, CPD, SENP2, NKD1, POGZ, FZD3, PIGU, ZFYVE26, KCNJ11, DPH3, ZBTB5, XK, APPBP2, MSN, SNX30, KCNQ4, HIC2, UGCG, DKK3, PRR18, COIL, TSPEAR, ARID3B, TMPRSS2, UFM1, PKIA, SEC16B, EPHA3, OSMR, ELP1, ADRB1, RORC, LRRC20, FNIP2, RSPO2, SAMD12, ATPAF1, PGRMC1, ADIPOR2, SDK1, ARID3A, SOCS1, DAGLA, CCDC71L, CD200R1, MBTPS2, EIF4G2, TTLL4, HDX, HBEGF, UBE2G2, SPINDOC, P4HA2, NHLRC2, CCNF, TGFBR1, RNFT1, PLXNC1, AKAP19, GATM, GDPD1, PDE12, SIRAL2, SLC9A9, NAA20, KIAA1958, PARP8, SLC16A10, LDB1, FIGN, EEA1, GSG1L, STEAP3, AIFM1, RBMS1, CRY2, ZBTB26, CHD7, DDX19B, CHRD, CPEB4, TMEM121B, ZNF784, ASAP1, PALD1, AMOT, ZNF512B, YY1, PMAIP1, PITPNM3, CYP19A1, LOXL4, STX3, UHRF2, RBFOX1, BCAP29, NRAS, GPCPD1, GRID2IP, SLC4A4, TRANK1, FRMD4B, CCL3L3, ANGPTL2, PRKAA2, DPF2, MAP3K2, PBX1, LCOR, CCL7, SLC30A4, ZNF710, YPEL2, CEMIP2, SLC35D2, SNN, XKR7, HOXD1, E2F2, INPP5A, PRPF38B, SRGAP3, HIC1, MEF2D, NEK3, LRRC8B, KLHL31, MED28, PLEKHH1, SBK1, EDN1, ZBTB39, NKIRAS2, CADM2, MSI2, GAS7, SCYL3, POLR2D, NIPAL4, BCL2L1, RASL10B, IMPG2, COL4A1, NUP155, CACFD1, ALKBH1, DNAJB9, TRIM41, CPA4, HOXA1, TRABD, CRK, STARD3NL, GIPC1, TSC1, IGF2BP2, NRK, HMGA2, ITGB8, PI4K2B, KLHDC8B, ENTREP2, HABP4, IL10, HOXC11, SECISBP2L, ASPNAT, CRCT1, MAP3K1, PLEKHA8, POTEM, OSBPL3, STIMATE, RDH10, BZW1, CPEB1, ST3GAL1, CASP3, KCTD10, KLHL13, ZBTB16, ACP3, CCSAP, C3orf52, LIN28B, CD86, CDKN1A, TMEM143, BZW2, WASL, ACVR1C, FSD2, GALC, RFX6, SKIL, ZNF200, PARM1, RGS17, ZNF473, ADRB3, CEBPD, PAPPA, LMX1A, COL24A1, ZNF689, SREK1IP1, THRSP, ARG2, KCTD21, APBB3, RAB15, SLC25A24, RAB11FIP4, DIAPH2, GYG2, TTC31, SOCS4, CCNJL, CEP164, PLEKHG7, ZNF280B, TBX5, SLC8A2, HOOK1, SEMA4C, ZNF451, DTX2, ITGB3, PALM3, SP8, PLXND1, ATP2A2, SLC5A6, PRMT2IP, MOB4, FAS, HAS2, HIF3A, FAM135A, XRN1, COL9A1, EMB, WNK3, KLK10, CCL3L1, SPIRE1, VSTM5, USP21, GEMIN7, CPED1, COL4A2, XKR4, NME4, DYRK1A, BACH1, ACER2, SLC25A18, LPGAT1, CACNG4, CANT1, MYO1F, ELOVL4, SCD, SYNCRIP, LIMD1, TRIM71, ADAMTS8, COL9A3, COL15A1, MEX3A, CHRNA7, GPR61, ATOSB, RB1, SULF2, SLC52A3, ZC3HAV1L, SLC20A1, GPATCH3, CGNL1, SH2B3, IL13, PARD6B, DMP1, GALNT2, MYORG, AKAP6, FBXO32, TECPR2, LIMK2, CYP46A1, AFF2, GALNT1, PXT1, LIMD2, PTPRU, USP44, ZNF391, FZD4, FASLG, SLC25A32, MGA, SEMA4G, RBFOX2, HSPE1-MOB4, PLA2G15, PLA2G3, USP6, GPAT4, NID2, BCL7A, TMOD2, GHR, KREMEN1, C8orf58, NME6, PANX2, ZPLD1, SALL4, GPR132, BEGAIN, IGSF1, DCUN1D2, CPSF4, PSORS1C2, NPEPL1, CDV3, BCAT1, CCNY, RDX, MXD1, WARS2, PIAS4, ZNF275, KCTD17, SMC1A, GALE, DUSP9, PCGF3, MMP11, CRTAP, RNF7, IRS2, ANKRD46, FAM222B, CCR7, PLEKHO1, TNFRSF1B, ZC3H10, LSM11, GPR63, TMEM65, UTRN, CFL2, SLC12A9, SLC5A9, THRA, BEND4, STOX2, BSND, SLC25A27, CDC42SE1, DNAAF9, SLC1A4, TTL, THBS1, MED6, ICMT, ULK2, MEIS2, LIPH, B3GNT7, VASH2, BACE2, BLOC1S5, ICOS, PDPR, HS2ST1, ISLR, CDCA8, DUSP16, ABHD17C, POU6F2, PPP2R2A, ADAM15, STX17, GDF6, FNDC3A, NGF, MYCN, MIOS, OSTF1, RTCA, CBX2, RIOK3, SUCLG2, CLDN12, DUSP4, DLST, SLC6A15, ZNF70, DDX19A, MED8, USP47, GPR26, LRIG3, SYT1, WDR37, CHSY3, VAV3, P2RX1, XKR8, IKBKE, SLC25A4, RIMOC1, GCNT4, SMARCAD1, CDC25A, FOXP2, PDGFB, GXYLT1, RAG1, RUNX1T1, GAN, ETV3, CYB561D1, ATP8B4, ARRDC4, GPR156, DPH1, PRRX1, NEXMIF, TSPAN18, IGLON5, MDM4, KPNA5, NDST2, INTS6L, RRP1B, CAPN3, POTEG, YBX2, EDEM3, RAMAC, CDIN1, KLF9, LGR4, IQCB1, SNAP23, AGO3, MARS2, BLOC1S6, LUC7L3, AEN, RNF38, RNF20, ADAMTS5, PCDH19, ZNF202, DTX4, TRIM17, LIN28A, AMT, SLC66A1, PEX11B, LYVE1, NHLRC3, DCAF15, SMCR8, ARHGEF15, PCDH20, CCL3, RRM2, MIB1, SLC30A6, CERCAM, CSRNP3, MTUS1, DHX57, ZNF516, TBKBP1, RALB

Column: 41598_2023_31797_MOESM13_ESM.xls-Table_S12-Unnamed_23
Caption: from SLC8A2, which were targeted to 3710 miR targets (Supplementary Fig. S4, Supplementary Table **S12**)  Supplementary Table S12
Genes (694): POGZ, SMUG1, AMER3, KIAA1958, DPH1, GPR157, ATP2B4, KCTD17, WNK3, ADRB1, USP44, KCNC2, SOX13, USP47, XRN1, SNN, CRK, PDHB, HAND1, DUSP4, LYVE1, KCNQ4, LIN28A, TTLL4, PRMT2IP, ABCC5, ERCC4, NKD1, NEK3, PRDM5, SLC30A1, CCDC71L, UBE2G2, NXT2, MARS2, GRPEL2, TRABD, FKRP, MMP11, NEXMIF, GYG2, E2F6, HMGA2, ADIPOR2, PBX1, SKIDA1, SEC14L1, POU6F2, GPR63, TIMM17B, TBX5, TSPEAR, ARHGEF7, IGF2BP3, CCL3, CDKN1A, BTF3L4, ZNF710, PIAS4, AEN, CLDN12, EEF2K, COL27A1, MGA, TRIB1, SYT2, CCR7, SKIL, PDE12, DLGAP4, ARG2, BIN3, FBXO30, MED28, C19orf47, DHX57, ATXN7L3B, LRIG2, GPR61, CYP46A1, RAMAC, GPCPD1, NGF, SWT1, ZNF70, CACFD1, UTRN, FSD2, LPGAT1, WARS2, CACNG4, KCNA6, ADAMTS5, SLC8A2, EGLN2, TMEM65, ELOVL4, HTR1E, SENP2, TP53, DNAJB9, CCNY, NID2, CDCA8, TSC22D2, PDGFB, SLC16A14, CCL3L1, SLC25A27, FRMD4B, KLHL31, GXYLT1, GALNT15, PPP3CA, IL13, GALC, NUP155, GREB1L, SMARCC1, KCTD10, MSN, PBX2, ANKRD46, ALKBH1, P4HA2, STIMATE, GSG1L, DPH3, ZPLD1, PRDM1, LRRC8B, PRPF38B, RBMS1, BLOC1S6, GIPC1, SALL4, ESPL1, PRKAA2, ARHGEF38, RAB11FIP4, GATM, SOCS4, TGFBR1, KCTD21, OSTF1, ICOS, MIOS, EDN1, CDH22, GPAT4, SMARCAD1, ARK2C, STARD3NL, LOXL4, IGDCC4, CANT1, HIC1, SAMD12, USP6, VAV3, CLASP2, RRM2, INTS6L, BACE2, PKN2, SEC31B, IGDCC3, SMCR8, KLHDC8B, ZC3HAV1L, NEK9, CHD7, ZNF516, MEIS2, RUFY3, MEF2D, PDPR, IDH2, FAS, SRGAP3, PRR18, APPBP2, NME4, LIMD1, WASL, TECPR2, MSI2, KPNA5, LIMD2, KCTD16, CTDSPL2, DTX2, PRKAB2, ACVR1C, ICMT, CHRD, KLHL13, CEMIP2, SLC52A3, ARRDC4, ZNF280B, SCD, LBR, ZNF512B, STK40, IMPG2, STAB2, ADRB2, HABP4, PMAIP1, EMB, RALB, GPR156, CBX2, DDX19A, ACER2, PLEKHH1, TNFSF9, GNPTAB, XKR7, MOB4, CDC34, RCN1, CCNJ, LBH, KCNJ3, VGLL3, TMEM234, CPEB1, S100A8, BZW2, TNFRSF1B, GK5, TNIK, AMT, LIPH, UFM1, DUSP1, TRANK1, RDX, NSMCE2, HOXB1, MAP3K2, PCDH20, ZBTB5, ABCC10, PSORS1C2, SLC30A6, IQCB1, PCDH19, FNIP2, SLC2A12, RIMOC1, MARCHF9, RNFT1, ZNF391, THAP9, CPD, KIF2A, SPRED3, AP1S1, GRID2IP, SREK1IP1, LIN28B, NR6A1, FZD3, CCDC144A, CD86, SPINDOC, MED8, OSMR, GLRX, EOGT, GOLGA7, MIEF1, SLC60A1, DPYSL3, TAB2, ADRB3, RALGPS1, FASLG, CASP5, SLC12A9, HIC2, SP8, CERCAM, ERGIC1, SCYL3, AMOT, ELP1, LCOR, SLC16A10, BEND4, ZC3H10, MAPK6, PARM1, ZBTB39, ZNF879, RASGRP1, RGS16, HMGA1, THRSP, RORC, SLC35D2, ISLR, KLK10, PLEKHO1, GCNT4, RRP1B, FBXO32, LGR4, AHCTF1, BACH1, THRA, PLA2G15, GABRA6, VSNL1, SECISBP2L, PLEKHA8, CRY2, ULK2, DCUN1D2, CSRNP3, HOOK1, NRK, ITGB8, HSPE1-MOB4, PIGA, FOXP2, ZNF697, ZBTB8B, LSM11, ERGIC2, WNT9B, CALN1, NKIRAS2, THBS1, PALD1, WNT9A, CD200R1, CPA4, ZNF473, PLA2G3, EPHA3, NPEPL1, LRATD2, PTPRU, PITPNM3, IGSF1, GTF2I, PEG10, RGS17, DCAF15, COL1A2, HAS2, TMPRSS2, HDX, FNIP1, XKR4, ST3GAL1, E2F5, SLC5A9, PIGU, SMC1A, MDFI, HOXD1, NIPAL4, ARHGAP20, ADAM15, ZNF275, RASL10B, PTAFR, ZNF341, SLC6A15, COL14A1, DUSP22, GPR26, SLC66A1, DNAAF9, CNTRL, COL4A6, NHLRC3, PXMP4, TSC1, SNAP23, C3orf52, NME6, ZNF689, VPS26B, DDX19B, BMP5, RSPO2, AFF2, PANX2, XKR8, MXD1, SYT1, MLLT10, BRWD3, ITGB3, MIB1, SLC9A9, LRIG3, POTEG, TTL, FIGN, CASP3, RICTOR, PLPP6, ZNF784, POTEM, OSBPL3, RAG1, GEMIN7, COL9A1, PCTP, TMEM255A, TGDS, C8orf58, RAB40C, ATP2A2, DMP1, TMEM143, BLOC1S5, CHUK, HOXA1, HECTD2, PARD6B, DUSP9, RTL9, DIPK2B, GDF6, IGF1R, ARID3B, EPHA4, DYRK1A, IRS2, ZNF583, TMOD2, SEMA4G, ZC3H3, MYORG, GPR137, LRRC20, MYCN, ETV3, ABCB9, RPUSD2, DPF2, MTUS1, BCL7A, MYO1F, DAGLA, E2F2, KLHL23, CCL3L3, ATP8B4, PLXNC1, RDH10, IL10, CADM2, ARHGEF15, RTCA, ZCCHC3, TGFBR3, CAPN3, HS2ST1, HBEGF, USP38, LIMK2, ADAMTS8, CPEB4, RBFOX2, SBK1, RAB15, ARL5A, PGRMC1, BTBD9, PKIA, STEAP3, RFX6, PLD3, PAPPA, PLXND1, YBX2, AKAP6, CHSY3, TLNRD1, ZNF10, BCAP29, POLR2D, SLC30A4, SCN4B, RNF7, APBB3, VSTM5, LMX1A, IKBKE, SULF2, STX17, ASAP1, SNX30, FNDC3A, TRIM71, CDV3, SEMA4C, DKK3, BCL2L1, FAM135A, ZFYVE26, CCL7, TRIM17, BSND, ATOSB, AGO4, TXLNA, GALE, MDM4, CYB561D1, UGCG, CFL2, KCNJ11, GPATCH3, ETNK2, DUSP16, FZD4, COIL, ZBTB26, CACNB4, TMC7, PPARGC1B, PI4K2B, COL9A3, DIAPH2, MAP3K13, MYO5B, AGO3, SLC25A32, B3GNT7, LDB1, ZNF200, KREMEN1, RUNX1T1, P2RX1, SURF4, GPR132, ZNF451, ASPNAT, BTG2, SH2B3, CYP19A1, GABPA, CPSF4, RNF44, SLC20A1, TSPAN18, ARL4D, VASH2, HOXC11, CDC25A, GAN, CEP135, UHRF2, GALNT1, EIF4G2, GNG5, YY1, MAP4K3, MBTPS2, DDI2, NAA20, ACP3, CTNS, SLC6A1, GDPD1, PEX11B, CEBPD, IGLON5, CEP164, IGF2BP1, EDEM3, NOVA1, BCAT1, SLC25A24, PCGF3, COL24A1, AIFM1, TARBP2, SLC25A4, GAS7, ZNF202, TMEM121B, XK, SPRYD4, ANGPTL2, COL4A2, TEAD3, BEGAIN, PBX3, ELF4, KCNC1, YTHDF3, RIOK3, CRTAP, STRBP, RNF20, PRKAR2A, IGF2BP2, RB1, ATPAF1, KLF9, CTPS1, CPEB2, ZNF774, ZNF641, SOCS1, GHR, PRSS22, SLC25A18, SLC5A6, SLC4A4, TET3, SUCLG2, DAPK1, SLC1A4, FAM222B, SIRAL2, PTPRD, EEA1, INPP5A, PALM3, TRIM41, MAP3K1, PLEKHG7, ACSL6, COL15A1, CHRNA7, EFHD2, COL1A1, CCNJL, RNF38, TTC31, DPP3, ENTREP2, ABHD17C, STOX2, CDIN1, GNAL, MED6, TBKBP1, SALL3, SYNCRIP, LIPT2, NDST2, ZBTB16, SPIRE1, SENP5, DLST, GOLGA4, BZW1, DTX4, TMEM26, ARL6IP6, CALM1, CLP1, CPED1, PXT1, PRRX1, ONECUT3, HIF3A, CDC42SE1, USP21, YPEL2, TMPPE, PPP1R16B, LUC7L3, SEC16B, ARID3A, STX3, YOD1, CRCT1, CCNF, ARHGAP28, SMIM3, PPP2R2A, MYCBP, KDM3A, AKAP19, NEFM, CCSAP, UNC5A, TMEM41A, GALNT2, NRAS

Column: 41598_2023_31797_MOESM13_ESM.xls-Table_S12-Unnamed_24
Caption: from SLC8A2, which were targeted to 3710 miR targets (Supplementary Fig. S4, Supplementary Table **S12**)  Supplementary Table S12
Genes (695): PBX1, GPR156, PARD6B, HAS2, SLC12A9, ZPLD1, KPNA5, TGFBR3, ELF4, HDX, CCNF, PMAIP1, PRR18, SEC14L1, HS2ST1, GPCPD1, CHSY3, PIGA, GALNT1, AKAP6, MMP11, SLC25A4, PEG10, DLGAP4, IGDCC4, LOXL4, ZFYVE26, TLNRD1, GREB1L, ASAP1, MDM4, CEP164, GRPEL2, RNF20, ATOSB, RGS17, NSMCE2, KIAA1958, C19orf47, ACP3, CCL3, PIGU, RALB, SLC1A4, SYT1, GDPD1, ZBTB8B, SLC16A10, AGO3, SPIRE1, RSPO2, ZNF451, SLC20A1, POGZ, CACNG4, LYVE1, YOD1, SLC52A3, RBMS1, PLPP6, NHLRC3, HTR1E, SLC9A9, APPBP2, PCDH20, DIAPH2, PSORS1C2, ZC3H3, TSC1, DUSP16, TP53, CEP135, DPYSL3, SLC30A6, LIMD2, E2F5, OSMR, WNT9B, PRKAB2, PGRMC1, ONECUT3, RBFOX1, DMP1, CRK, RRP1B, DLST, ARL5A, GALNT15, CASP3, KCNC1, ZNF70, PITPNM3, MGA, INSR, ZBTB5, IGF2BP2, RB1, CPD, GNPTAB, MED8, CCL3L3, FIGN, PXT1, IGF2BP1, SOCS4, CLDN12, PBX3, GAN, THRSP, PRKAR2A, PPP1R16B, ARRDC4, DTX2, STARD3NL, FNIP1, SUCLG2, FRMD4B, ERCC4, SLC4A4, GPAT4, PRMT2IP, ZNF341, MOB4, ARHGAP28, DKK3, XKR7, TEAD3, ZNF512B, P2RX1, S100A8, CBFA2T3, SLC5A6, SNAP23, HIC2, SMC1A, LBR, CCDC71L, TMEM65, LIPT2, KLHDC8B, DDI2, ANKRD46, COL1A1, CGNL1, CPEB2, GXYLT1, BCL7A, CPA4, SENP2, DDX19A, DPH3, NEK9, CALM1, PTAFR, IKBKE, LBH, LIMD1, COL1A2, POU6F2, NPEPL1, ALKBH1, AHCTF1, RAG1, XRN1, SPRYD4, COL9A1, ADRB3, DPP3, XK, CYP19A1, GPR61, SMARCAD1, GPR26, HABP4, CEMIP2, COL4A2, AKAP19, IGDCC3, TMEM255A, USP47, BCL2L1, ELP1, ARID3A, TRIM41, COIL, THBS1, TIMM17B, SLC30A1, PCTP, ZNF391, TRANK1, IDH2, FZD4, GNG5, TMEM143, ZNF516, SLC8A2, HOXB1, CCL3L1, BEGAIN, SOX13, EGLN2, KCTD17, ST3GAL1, ABCB9, UBE2G2, IGLON5, DIPK2B, PI4K2B, SBK1, ATP2A2, KLHL23, HMGA2, HSPE1-MOB4, BTF3L4, ZBTB26, PCDH19, FZD3, ADRB1, PRDM1, CYB561D1, RICTOR, ZNF280B, PRKAA2, GTF2I, UHRF2, CRCT1, OSTF1, DNAAF9, SMIM3, ARG2, CDV3, RDX, RIOK3, SENP5, ITGB8, RTL9, ARID3B, DYRK1A, MYORG, CANT1, CRTAP, NR6A1, PANX2, SMCR8, COL14A1, SALL4, AGO4, TSPAN18, MAP3K1, SCN4B, ACER2, STK40, PKN2, ZNF10, PEX11B, SLC25A27, CERCAM, PLEKHG7, MED6, XKR8, AMT, RNF44, PPP3CA, TMEM41A, RNF38, RASGRP1, GAS7, CHRD, AMOT, MIEF1, COL24A1, PRSS22, RDH10, AIFM1, CCSAP, ATP8B4, IGSF1, DPH1, TMEM121B, ARHGAP20, CCR7, CLP1, RGS16, EDN1, C8orf58, CCNJ, IL10, DCAF15, GALE, CDCA8, STX3, CALN1, KLHL13, PLXNC1, FOXP2, STXBP5, SKIL, EPHA4, PPARGC1B, PLA2G3, SLC30A4, ETV3, KCNQ4, SLC6A5, BZW2, ARHGEF7, DTX4, SYNCRIP, TBKBP1, SLC25A18, RPUSD2, AP1S1, GPR137, TSC22D2, MYCN, ANGPTL2, LRRC8B, UTRN, PDHB, XKR4, FNIP2, SLC35D2, TNFRSF1B, KCTD21, SLC25A32, ESPL1, OSBPL3, TGFBR1, C3orf52, ZNF202, CBX2, BCAP29, HOXD1, TTL, SLC6A1, GPR157, IRS2, SLC5A9, IGF1R, FSD2, EOGT, ZNF774, CDIN1, MED28, LIN28B, CTNS, CASKIN1, RASL10B, ADAMTS5, ADRB2, TMOD2, GRID2IP, POTEG, TMPPE, USP6, UNC5A, PALD1, ARHGEF15, USP38, BCAT1, PLEKHA8, TMEM26, RORC, LSM11, ASPNAT, CEBPD, FAM135A, APBB3, RAB11FIP4, GEMIN7, VSTM5, IL13, GOLGA4, PDPR, YBX2, GALNT2, ZNF473, SCD, CDC25A, TMPRSS2, SLC25A24, PRRX1, CYP46A1, STIMATE, INPP5A, AFF2, COL4A6, SNN, MAPK6, YY1, TNFSF9, LDB1, FASLG, PIAS4, ATXN7L3B, EEA1, ADIPOR2, CD200R1, GCNT4, NDST2, MXD1, NEXMIF, NME6, GALC, LCOR, SH2B3, CFL2, SLC66A1, ZCCHC3, FAS, LMX1A, WARS2, DDX19B, MBTD1, RIMOC1, COL15A1, EFHD2, DAPK1, BLOC1S6, PLA2G15, P4HA2, TECPR2, CHD7, TGDS, TSPEAR, TAB2, GATM, E2F2, ENTREP2, SEMA4C, KLHL31, KDM3A, TRABD, BACH1, ICOS, CDC42SE1, RNF7, NUP155, TRIM17, CADM2, POTEM, SOCS1, ATP2B4, NME4, KCNJ11, KIF2A, EDEM3, STRBP, DAGLA, GK5, NID2, GYG2, LUC7L3, SALL3, NKIRAS2, RUFY3, MYO1F, SKIDA1, SEC31B, DCUN1D2, TMC7, YPEL2, WNT9A, PDE12, CNTRL, ETNK2, ZBTB39, ZNF697, SP8, PXMP4, RNFT1, CCNY, VASH2, SLC60A1, BTBD9, USP21, LIPH, CSRNP3, GPATCH3, VGLL3, LRRC20, ARL6IP6, ULK2, HIC1, NGF, LRIG2, ZNF689, BIN3, CCND1, STOX2, CDH22, ELOVL4, ERGIC1, ATPAF1, ZNF275, ADAM15, ZBTB16, YTHDF3, DHX57, ARL4D, SPINDOC, GPR132, ADAMTS8, MEF2D, ZNF710, CPSF4, COL27A1, BTG2, VPS26B, SLC2A12, UFM1, VSNL1, MIOS, BMP5, NAA20, NKD1, CCL7, KCNC2, PBX2, BLOC1S5, THAP9, TRIB1, TBX5, CRY2, FNDC3A, HOXC11, NEFM, LRATD2, HOOK1, MSN, DUSP9, LGR4, TMEM234, DUSP4, THRA, PRPF38B, DUSP1, BSND, KREMEN1, WNK3, VAV3, GHR, IGF2BP3, INTS6L, FAM222B, WASL, BRWD3, SCYL3, CTPS1, CD86, CDKN1A, FBXO30, BACE2, HOXA1, ISLR, RRM2, HBEGF, SAMD12, SLC6A15, ARK2C, CACFD1, PLXND1, LIMK2, DUSP22, PTPRU, GOLGA7, MARS2, NRAS, KCTD16, CLASP2, MAP3K2, RAB40C, RFX6, SWT1, GIPC1, MIB1, ACSL6, RAB15, GABPA, ABCC10, SURF4, DPF2, RUNX1T1, TXLNA, UGCG, PLD3, MAP4K3, NRK, TTC31, BZW1, STAB2, STX17, BEND4, ZC3HAV1L, MEIS2, RBFOX2, FKRP, GNAL, CHUK, GDF6, TNIK, LIN28A, SREK1IP1, ITGB3, PARM1, KLK10, CPEB1, CPEB4, CTDSPL2, RAMAC, MAP3K13, SPRED3, LRIG3, SIRAL2, CASP5, PALM3, PLEKHH1, SECISBP2L, CHRNA7, ZNF583, SNX30, KLF9, MBTPS2, CAPN3, NOVA1, SULF2, HIF3A, PPP2R2A, IQCB1, LPGAT1, MLLT10, GPR63, EMB, POLR2D, ABCC5, KCNJ3, ZNF200, HMGA1, MYCBP, SYT2, GABRA6, ZNF641, GSG1L, DNAJB9, TRIM71, NEK3, TARBP2, ABHD17C, HECTD2, SEC16B, IMPG2, B3GNT7, NIPAL4, PAPPA, CCDC144A, AMER3, ZNF879, STEAP3, CCNJL, PLEKHO1, TET3, ARHGEF38, ZC3H10, SRGAP3, CPED1, KCTD10, PCGF3, ADAMTS15, RCN1, AEN, PKIA, SMUG1, FBXO32, CACNB4, PDGFB, ZNF784, RTCA, GLRX, CDC34, TTLL4, ACVR1C, ICMT, SEMA4G, MTUS1, HAND1, PRDM5, NXT2, COL9A3, MARCHF9, EIF4G2, EEF2K, EPHA3, E2F6, USP44

Column: 41598_2023_31797_MOESM13_ESM.xls-Table_S12-Unnamed_25
Caption: from SLC8A2, which were targeted to 3710 miR targets (Supplementary Fig. S4, Supplementary Table **S12**)  Supplementary Table S12
Genes (364): RB1CC1, KLHL2, FAM117B, GLRA2, ELF2, TENT5A, GRM5, ADRA2B, NUP160, SPRN, TFG, SUPT16H, ENC1, CTSV, TCF7, TMEM121B, SLC50A1, ORAI2, MEIS2, TGFBR1, SLC39A1, PTPRZ1, IFIT2, ARFIP2, SMARCD1, TMEM158, EEF1A1, ENPEP, BTBD3, FGF1, UBE2Q1, PFN2, KLHL42, QKI, B3GNT2, GPM6A, VAT1, PRKAB1, MMP15, ERMP1, SLC35F5, MAN1A2, RWDD2A, LHFPL6, CELF6, HLF, SNX30, SLC7A8, CEP85L, FRS2, CKAP4, GRID2, NIPA2, SNRK, RFFL, TRIM44, SLC8A2, UBXN7, SLC30A7, ELFN1, BCL2L2, PPP2CA, HS3ST5, ARPC5, FAM193B, BCL2L1, MLLT3, LPIN2, SMIM14, ZNF354A, VPS54, SOCS2, BBOF1, MSN, UBFD1, GZF1, POU6F2, GXYLT1, PRDM16, THNSL1, ELF3, FURIN, CCN2, MACO1, SUMO1, STX5, CREB5, SLC41A1, IDH1, NAGS, SHISA5, TOR2A, ASH1L, ENPP5, PITPNB, CORO1C, FOXG1, FAM43B, NTNG1, LHX5, VIRMA, TENM1, PDE8B, SYT2, AGRP, TMEM170B, LOXL4, ZC3H7A, TPM4, FOXQ1, HAPLN1, RFC1, HOXD1, PTPN22, GARNL3, CMPK1, RAPH1, B3GNT9, KLHDC10, PFAS, FAF2, TAGLN2, PDIK1L, EIF3J, PPP2R2D, PURB, DYNC1LI2, ANKRD28, RIMS1, RAP2C, TTPAL, ATP6AP2, TFE3, CYRIA, SLC6A6, MTCL3, CNN2, PPP6R3, PIK3C2A, ATOX1, NRIP3, FOSL2, LAMB3, ANKRD46, EDEM1, TM9SF3, ZNF710, SGTB, ELAVL1, TSPAN18, XXYLT1, HSPA13, PEX5L, CPNE3, ZNF280C, DOLPP1, MAML1, TIMM17A, PPFIA2, TUBB1, CAPN15, MTCL2, MED12L, RBMX, TMEM200B, STXBP6, KCND3, AKAP9, PRRT2, MAP3K2, C12orf43, PWWP2B, PFKFB3, PRKCB, VAMP2, NELFA, PTPRD, PRELID3B, CLCN6, PRDM6, PAOX, TTYH3, VEGFC, FLVCR1, C1QL1, GDNF, EYA1, ETF1, DCLRE1A, PPP2CB, CRTAM, GCLC, CASC3, TXLNA, STIMATE, ZC3H11A, YES1, SNX15, SFXN2, MRFAP1, LASP1, CLTA, FGFR1, CCDC117, CDIP1, SOX4, SYT1, KCTD20, UNC13A, DLG2, ZIC3, MYRF, CACUL1, SYNRG, HS2ST1, LDOC1, NDRG1, PREX1, KLHL9, MMP14, MTMR4, SACM1L, LDLRAP1, CETN3, TRIM56, GRM7, CDK13, DCP1A, PLCL2, TMEM167A, MLXIP, DAPK2, TAFA5, PLEKHA3, SLC25A36, CRK, UBA2, FTL, PPFIA3, RBPJ, EPHA7, CDCA8, RARB, GDI2, AP2M1, SGK1, YPEL2, AFTPH, ST8SIA3, SCN2B, DUSP1, AOX1, SAMD5, ZNF740, EEF1AKMT3, TMOD3, PTBP1, SP3, MEIS1, PIKFYVE, EFNA4, CAP1, MYH9, SH3GL2, TNFRSF10B, ARL3, TRAM2, RBMXL1, IQGAP2, EMP2, LHX9, VKORC1, PAN3, FBXL2, ZNF436, SCOC, CTBP2, THRAP3, TPD52, JDP2, ARHGAP12, DSN1, RPL17-C18orf32, EIF4A1, AQP1, ARPP21, RUNX1T1, FHIP2A, SEPHS2, FSCN1, FOXC1, PAX7, RAVER1, CELF1, WASF2, LZTS2, ARHGAP9, EXD2, KIF3C, TBPL1, SLC4A1, AFAP1, RCE1, NCKAP5L, GABARAPL1, AP1B1, GABPB2, SLC30A5, SESN1, LETMD1, ZBTB35, FBXW11, MAML3, KLHL11, CERS2, PDE1C, ANKRD44, SGPP1, TFAP2D, SEC61B, POU4F1, BCORL1, SLC6A1, COL8A1, KCTD15, UBE2K, COL25A1, NCAM2, CELF4, SGMS2, SLC7A2, PTBP2, SIMC1, SLC25A39, TK2, VAPB, SV2A, LRRC7, DNAAF9, PITPNM2, ANKRD12, TLCD3A, CMTM6, AP1AR, LANCL2, MARF1, XPO4, SVOP, DLGAP3, ABCD2, STOM, BICC1, AP4E1, SOBP, RBM23, SF3B4, MECOM, KIRREL1, DCBLD1, PTPRK, FOXL2, B3GALNT1, GDI1, GCH1

Column: 41598_2023_31797_MOESM13_ESM.xls-Table_S12-Unnamed_26
Caption: from SLC8A2, which were targeted to 3710 miR targets (Supplementary Fig. S4, Supplementary Table **S12**)  Supplementary Table S12
Genes (742): ZNF451, MGA, ASPNAT, SLC12A9, BSND, RRM2, ADAMTS5, ELP1, SLC25A18, LRIG2, ETV3, TTL, LCOR, DUSP22, ZBTB5, STXBP5, COL27A1, GNG5, ENTREP2, DYRK1A, TRPM6, POGLUT1, POTEM, PRDM5, E2F5, DNAJB9, TTLL4, RDH10, ZFYVE26, CAPN3, AGO3, NME4, GIPC1, PLEKHH1, FZD4, COL4A1, MYRIP, RUNX1T1, IGLON5, LRRC8B, HSPE1-MOB4, EDEM3, MARCHF9, SNAP23, RIOK3, GRID2IP, PAPPA, SLC30A4, THRSP, DPF2, MIEF1, AP1S1, CHRD, ATPAF1, GALNT15, BIN3, NKIRAS2, CRY2, XK, ADAMTS15, ICMT, KLHL6, SOCS1, HOXB1, LMLN, RNF20, DUSP4, LBH, PHACTR2, ZNF641, ZBTB26, HABP4, NEFM, LRIG3, RCSD1, AMOT, TSC22D2, YPEL2, IQCB1, STOX2, PMAIP1, S100A8, CCL3L1, TRIM17, CDCA8, RTL9, IMPG2, ATXN7L3B, BACH1, FAM135A, MIB1, PLD3, IGF2BP3, TNFRSF1B, MOB4, SLC30A1, TMEM143, TP53, C3orf52, HK2, BLOC1S5, KCNA6, LBR, CPED1, RORC, TSPAN18, RFX6, SPINDOC, ATXN7L3, GHR, IL10, DPH1, PXT1, ATOSB, INTS6L, PITPNM3, ATP2B4, NRAS, SLC60A1, SPRED3, KCNC2, TARBP2, GOLGA7, CEP135, E2F6, GCNT4, PRKAR2A, ZNF784, SLC6A1, ZNF74, INSR, CANT1, IGSF1, CCNJL, ASAP1, PALD1, KPNA4, ZNF202, FNIP1, NAA20, CTPS1, ITGB8, THAP9, CHD7, COL1A2, CCNJ, HOOK1, SMC1A, ITSN1, CCND2, CDIN1, CCL3L3, ABCB9, SEMA4G, CHSY3, RAB11FIP4, CDKN1A, COL4A2, TLNRD1, HOXC11, RGS17, NME6, DTX4, CNTRL, PCDH19, YOD1, SMARCAD1, WNT9B, PLA2G15, SRGAP3, ANKRD46, YY1, DPYSL3, TRANK1, CRTAP, TMOD2, FKRP, CBL, BTBD9, RAMAC, TSC1, MTUS1, RCN1, TMEM26, DUSP9, PTAR1, HDX, DENND6A, ADAMTS8, STK40, PANX2, POTEG, SLC20A1, RPUSD2, GK5, PEX11B, LSM11, ERGIC1, FAM222B, PPP1R16B, SLC5A9, CSRNP3, ITGB3, SEC16B, MED8, PI4K2B, ZNF583, USP38, ARHGAP28, OTUD3, ATG16L1, ZNF280B, PBX2, EEF2K, ZNF516, PPARGC1B, DDX19A, PTPRD, SLC25A27, PLEKHO1, TMC7, UHRF2, B3GNT7, TEAD3, MBTPS2, PDHB, SMCR8, KLHDC8B, NKD1, USP44, TRIM41, ICOS, FOXP2, HS2ST1, MMP11, SH2B3, LIMD2, GABBR2, RALB, ADIPOR2, COL24A1, EEA1, APBB3, RSPO2, PPP3CA, ZNF341, VGLL3, P2RX1, SEMA4C, RBFOX2, DPH3, ZBTB8B, SLC16A10, USP47, CHUK, KCNC1, TSPEAR, CLDN12, ZBTB16, ARL6IP6, GLRX, ZC3H3, PGRMC1, CNOT6L, APPBP2, ARID3B, COL15A1, DNAAF9, ZNF10, FRMD4B, ESPL1, GOLGA4, SP8, MARS2, LDB1, PDE12, EMB, GATM, THRA, DCUN1D2, AFF2, ELOVL4, VANGL2, PXMP4, SLC1A4, SLC6A15, CADM2, KIF2A, MED6, HMGA1, USP21, PRRX1, PLXND1, HTR1E, ADRB3, GPAT4, SOX13, PARP8, KLHL31, LIPT2, SLC52A3, HOXD1, USP6, GALC, CLASP2, CASP3, ETNK2, GNAL, PBX1, UFM1, MYCBP, GTF2I, TAB2, TECPR2, POGZ, TMPRSS2, ANGPTL2, SOCS4, ZNF391, TNIK, FASLG, CCR7, ZNF774, EIF4G2, HIC1, MAP3K13, EGLN2, ZBTB10, CFL2, ZPLD1, NID2, BMP5, TMEM41A, LMX1A, NR6A1, SPRYD4, CASP5, ERCC4, SLC4A4, GSG1L, ZC3HAV1L, SLC8A2, LGR4, SCYL3, SBK1, SPIRE1, KLF9, P4HA2, GAS7, CPSF4, PPP2R2A, TGFBR3, OLR1, NHLRC3, VAV3, EOGT, PRMT2IP, PRDM1, SLC2A12, NEXMIF, ULK2, DTX2, RNF7, PLA2G3, AKAP19, E2F2, CCSAP, DUSP1, HECTD2, MAPK6, IGF1R, ST3GAL1, RTCA, ACVR1C, YBX2, WASL, GALNT2, IKBKE, IRS2, ZNF879, NHLRC2, POLR2D, SEC31B, AEN, HIP1, UGCG, IGDCC3, STIMATE, CDC34, CD86, CRCT1, SKIDA1, DCAF15, ARL5A, LIMD1, BCL2L1, ZNF512B, GPCPD1, PKIA, MFAP3L, SLC30A6, TMEM255A, CPA4, CYP46A1, ZNF689, LIN28B, NIPAL4, PKN2, HOXA1, SLC5A6, ATP8B4, PSORS1C2, AMT, SLC25A24, CACNA1I, NDST2, SULF2, CYP19A1, ADRB1, LINGO1, STEAP3, HBEGF, TIMM17B, COL1A1, PRKAB2, VASH2, AIFM1, YTHDF3, VPS26B, MAP3K2, ZBTB39, PEG10, TRIOBP, GPR157, MAP3K3, KIAA1958, SLC9A9, UBE2G2, PIGU, LYVE1, ZNF275, SDK1, BLOC1S6, ARHGEF38, GRIN2B, HIF3A, SUCLG2, ABCC10, SREK1, ARHGAP20, CPD, XRN1, PALM3, PRKAA2, DOCK3, STARD3NL, VSTM5, TXLNA, OSMR, SLC25A4, ADRB2, CCNY, KREMEN1, OSBPL3, TRIM71, ALKBH1, MEF2D, MDM4, MSI2, CBFA2T3, CACNB4, IL13, MAP4K3, CALU, CALN1, EPHA4, ARG2, ACSL6, GAN, PIGA, MED28, GEMIN7, GNS, GNPTAB, ZNF710, STX17, LRRC20, DKK3, GREB1L, KCTD16, THBS1, SENP5, CD200R1, BCAP29, SWT1, GALE, SENP2, GPR137, SIRAL2, KCTD21, ARHGEF7, KLHL23, CBX2, CCND1, RAB15, CLP1, KCTD10, SYNCRIP, TGFBR1, PCTP, GRPEL2, STAB2, TNFSF9, KCTD17, SPTBN4, KCNQ4, CACFD1, FIGN, MEIS2, COL4A5, SYT11, NOVA1, CRK, DDX19B, BTF3L4, SMIM3, KDM3A, CDC42SE1, SCD, GPR61, RAG1, STRBP, GALNT1, SLC35D2, KLHL13, BZW2, MXD1, IGF2BP2, DMP1, SKIL, NGF, GPR26, TRIB2, CACNG4, STX3, PTAFR, ACP3, SECISBP2L, RASGRP1, PDPR, AHCTF1, CEMIP2, FNDC3A, XKR7, ADAM15, HMGA2, IDH2, ARRDC4, HAND1, DAGLA, GABRA6, TET3, COIL, VSNL1, CCDC71L, ACAP3, RALGPS1, NSMCE2, RNF44, BEND4, ARK2C, PLEKHA8, PLEKHG7, MAP3K1, RDX, MIOS, CYB561D1, LIMK2, NEK9, XKR8, ARHGEF15, ATP2A2, DHX57, COL5A2, LIPH, ABCC5, RNFT1, ONECUT2, PTPRU, SLC25A32, LRFN4, PBX3, KCNJ11, RBFOX1, ABHD17C, ZNF200, DUSP16, CCNF, ZNF473, UTRN, CHRNA7, KCNJ3, NPEPL1, GDF6, RGS16, CERCAM, PRPF38B, BEGAIN, NEK3, EFHD2, BZW1, TMPPE, RAB40C, PARD6B, MYCN, PCGF3, AKAP6, TMEM65, CPEB3, C8orf58, PCDH20, SYT2, XKR4, CEBPD, BAHD1, STARD9, NAA30, DPP3, AMER3, CPEB4, CCL3, CYTH3, BTG2, IGF2BP1, LPGAT1, GPR156, POU6F2, PARM1, MYO1F, PLPP6, TGDS, SLC66A1, FAM43A, GPR63, GDPD1, RICTOR, GABPA, PDGFB, SAMD12, ZC3H10, CDH22, GPATCH3, ELF4, PIAS4, WNK3, RUFY3, MSN, GXYLT1, SLC16A9, COL9A1, DLGAP4, PURB, CTNS, FAS, C19orf47, SNX30, CCL7, COL9A3, MLLT10, OSTF1, CPEB1, CDV3, COL4A6, CDC25A, SNN, ZCCHC3, HIC2, POU2F1, NXT2, FHIP2B, GYG2, EDN1, PRR18, HAS2, ARID3A, TBKBP1, SEC14L1, SURF4, ARL4D, DDI2, SYT1, ONECUT3, ISLR, SALL4, PPTC7, ACER2, AGO4, LUC7L3, CPEB2, RNF38, DLST, TRABD, WNT9A, TMEM121B, TRIB1, RBMS1, RRP1B, BCAT1, TBX5, RB1, CALM1, PLXNC1, SREK1IP1, DIAPH2, RASL10B, LIN28A, INPP5A, ZSWIM4, KPNA5, SALL3, TMEM178B, CGNL1, PRSS22, TTC31, IGDCC4, SH3RF3, SCN4B, SLC6A5, COL14A1, CEP164, SMUG1, ZNF697, NRK, MOSMO, TMEM234, RIMOC1, WARS2, GPR132, FZD3, KLK10, LOXL4, BCL7A
